Paper: PMC6788323
Gene lists read by software from the paper's tables and supplementary files (Rummagene). Names were converted to human gene symbols, whatever the organism studied; row order is not kept.

Column: medscimonit-25-7370.nxml--Unnamed_0
Caption: LOS from C3 to C7. The results indicated a strong linear correlation (R2>0.933, P<0.001) (**Table 2**)  Linear regression data of effective laminoplasty opening size (LOS) against the postoperative sagittal canal diameter (SCD) incrementC3C4C5C6C7C3–C7
Genes (5): C3 C7 C5 C6 C4A
